Paper: PMC12608079
Gene lists read by software from the paper's tables and supplementary files (Rummagene). Names were converted to human gene symbols, whatever the organism studied; row order is not kept.

Column: tfaf155.nxml-Table_5-Possible_Common_Targets
Genes (5): PPARG, ALB, GAPDH, PTGS2, AKT1

Column: tfaf155.nxml-Table_7-Protein_Target
Genes (7): PPARG, HSP90AA1, AKT1, EGFR, HIF1A, ALB, GAPDH
